Paper: PMC7889611 (part 1 of 7)
Source: Rummagene, which extracts columns of genes from supplementary tables. Genes are given as human symbols even where the study used another organism, and not in the table's order.

Column: 41467_2021_21346_MOESM10_ESM.xlsx-High_TSA_score_correlations-Supplementary_Data_6_Genes_with_expression_that_positively_correlate_with_a_high_TSA_score_in_AIRE_and_corneocyte-like_mTECs
Caption: inducing central tolerance by facilitating expression of thousands of TSAs in a subset of mTECs**6**  Supplementary Data 6
Genes (326): NSG1, KLK10, KRTDAP, LY6G6C, SFTPD, KRT79, PRSS27, PODXL2, MUC15, MRGPRF, CYP2C18, TGM3, IL7R, GFRA3, FABP6, XKR6, HSF4, POU3F1, DNTT, LRFN4, DPY19L2, S100A5, RASA4B, MSI1, KRT78, ABI3, FOSL1, ZSCAN12, EDA, FLG, SCGB1A1, ELOVL3, FOXQ1, CDH7, CPB1, TMPRSS11E, ATP12A, PTK2B, MMP9, NPAS3, PRTN3, LHB, KCNMA1, GNGT1, SLC16A8, EDARADD, CA6, CDX2, SERPINB3, CACNA1A, AARS2, CALML5, TMPRSS11A, TMPRSS11F, ESRRB, TLX1, SRRD, PROKR1, PRG3, TBC1D30, C12orf42, SDR16C5, CCK, DRC10, PIERCE1, CLIC3, LBX1, FGG, SPRR1B, TREML1, PLA2G2D, CLDND2, NECAB1, CSTA, SCML2, GAD1, RBM20, CIMIP1, TIMP1, DNAAF8, HRNR, IGSF6, IQUB, SPMIP6, GH1, TGFA, KRT23, C20orf96, RTBDN, DGKG, CCT6B, SLC15A3, ROPN1L, MN1, WBP2NL, NAP1L3, KRT10, SNCG, KRT75, PPP1R36, UPB1, LILRB3, RCVRN, IL4I1, CASP14, CACNA1H, CCL27, TMEM38A, NPPB, GIPC2, BCL2A1, CFAP251, FUT4, TCEAL7, GABRA2, CDA, CAPSL, VWC2, CBLN1, CHST6, HAL, TPPP, RHBG, ARPP21, SCUBE2, GDPD3, GPRC5A, DPYSL5, CAMP, KRT1, OXT, SERPINB4, KRT80, ZNF707, KLK6, RAB3C, EPHA7, SNX20, ASGR2, CCL17, CTNNA3, CYP26A1, SERPINB2, TMEM231, BNIPL, CALY, PLEKHM3, CLCA2, HTR3A, DNAI4, C5orf46, RFX4, IYD, CDSN, CD5, HS3ST6, SERPINB7, CES1, TRPC4, SCN3B, STOX1, UBIAD1, PPP1R17, ALDOB, UNC13C, TNNI3, IL36G, WDR35, TRPM6, ITGBL1, LYZL4, LMO1, LRP2BP, NOXO1, TFR2, KRT77, GRIN3A, SLC23A1, RASGRP2, MEGF10, WFDC5, GIP, MYH7, SPATA6L, OLFM3, SPINK2, VSIG2, CYTH4, ARHGAP33, ATP4B, COL19A1, FOXC2, ITGAM, SPACA3, ANXA9, IFT140, PMEL, RPS6KA6, IQCH, GUCA2A, KRT6B, PLCXD3, MARCO, CFAP276, SYT2, SAP25, RASGRF1, SPAG8, SFTPC, CFAP90, CST6, RORB, TMC1, RNF32, PARVG, PIH1D2, RDH16, SMYD1, ATG9B, SLC14A2, FIRRM, CYP4X1, DRC9, TRH, TMPRSS11D, AKR1C2, TIAM2, HSPA1L, KCNJ14, AVEN, CHRNA1, ADAM22, MS4A7, OPRL1, GAST, TNFAIP6, KLK7, RELL2, INS, INCA1, LYPD3, ALAS2, SYTL3, TMEM190, KRT16, IL36RN, TMEM79, TFPI2, DSC1, OLR1, CXCL9, RDH12, MSMB, STOML3, A1CF, SHD, PLA1A, DNM1, CD80, SPINK5, KRT6A, CCL4, MIOX, APOA1, FCN2, OVGP1, ARG1, GNAL, CSN2, SLC16A9, ADCYAP1, CWH43, LYPD2, MNS1, LTF, IVL, PLA2G1B, DNMT3L, KLF16, LYPD1, TDO2, THNSL2, P2RX1, CSN1S1, CNFN, CCL5, KCNMB1, IDO1, SPDEF, LIPK, FITM1, PCDH10, ASPM, FXYD7, MMP12, KATNAL2, ALOX12B, NOX4, PRSS37, FGA, TEKT4, MEIG1, TEKT1, FHAD1, TNFRSF9, CCR7, AK8, FOLR2, LONRF2, SPRR3, WFDC12, MS4A8, SBSN, RXRG, KCND2, MT4, CTF1, SCGB3A2, FZD9, DSC3, KRT6C, APOC3, DMKN, BCAN, SLURP1, IBSP

Column: 41467_2021_21346_MOESM7_ESM.xlsx-Immature_TEC-1-Supplementary_Data_3_Marker_genes_for_immature_TECs
Caption: TEC cluster, we sub-clustered the cells to analyze them at a higher resolution (Fig. **3**)  Supplementary Data 3
Genes (196): EIF4A1, EIF1AY, IER2, DNAJB1, CDKN1A, PEG10, CRABP2, JUN, TUBA1A, NPFFR2, ZFP36, RPS17, GAPDH, BTG2, DEPP1, HSPB8, KLF10, SERPINH1, HBG2, PSME2, TMSB4X, HLA-A, H3-3B, VIM, TMC8, PPP1R15A, TAGLN2, TAP1, TXN, EGR2, GPC3, PSMB9, HLA-DQA2, TUBA1B, SOCS1, FSCN1, HSP90AA1, IFI27L2, PSMB11, RBP5, MYL6, PPIA, ANKRD22, STMN1, CSRP2, HLA-DPB1, ISG15, RPL4, TBATA, UQCRQ, LMNA, RGS16, TUBB4B, UBB, IGFBP6, NFKBID, DYNLL1, H3-3A, ACTA2, ATOX1, COL3A1, MDK, KREMEN2, ZC3H12A, TUBA1C, CD47, ANXA1, CCL25, CCL19, PTMA, PKM, KRT13, SYNGR2, ZFP36L1, ACTB, FTH1, STAT1, RPL31, JUNB, ANK2, TPI1, EIF4A3, COL6A2, AKAP12, MAFF, HLA-DRA, CCDC28B, HBA1, MYC, CD63, THY1, MARCKSL1, MORF4L1, RPL13A, FUS, EPSTI1, TSC22D1, PLTP, ID2, IFI44L, CSRNP1, SFN, DNAJA1, SPARC, MEST, TK1, SNRPE, ENO1, TRIB1, BIRC3, TYMP, RAB42, MIDN, TUBB, CALM2, CCND1, HCFC1R1, CD74, SHISA2, CCL2, GBP1, CXXC5, CCL5, IFI27, C20orf204, PTN, CD99, CALR, B2M, PLK2, IL32, KRT17, PRSS16, MYADM, IFI6, CXCL14, ANXA2, SRSF2, ATF3, TMSB10, RCAN1, RAN, COL1A1, PABPC1, FABP5, PSMB5, EMP3, CKS2, SERTAD1, FOS, CALML3, HNRNPA0, PCLAF, FAM53C, S100A14, SOCS3, CCN1, NR4A1, NAMPT, VMP1, NUCLEOLIN, FOSB, FKBP1A, THBS1, TCF7, RPS15A, HLA-E, LDHA, COL1A2, NFKBIA, CDH13, CFL1, HSPA8, LAPTM4A, ICAM1, IGF2, EGR1, PGAM1, HLA-DQB1, MCL1, BRD2, TRIM47, LGALS1, RPS4Y1, PDLIM7, PMAIP1, GADD45B, PFN1, KRT8, NFKBIZ, IFIT3, NFKB2, ACTG1, IRF1, LRRC17, HBA2

Column: 41467_2021_21346_MOESM7_ESM.xlsx-Immature_TEC-2-Unnamed_0
Caption: TEC cluster, we sub-clustered the cells to analyze them at a higher resolution (Fig. **3**)  Supplementary Data 3
Genes (479): VAMP8, UBA52, MIMS2, PIK3CA, TRMT9B, KRT7, CAST, NRTN, RFNG, CDH2, RPS23, RPS16, ZBTB16, MLXIPL, RPL9, GSTP1, AMOT, PDK4, CTSD, DHRS7, ARG2, MT-ND5, CTSZ, RPL38, SGF29, FRAT2, GNAS, ZRANB2, HTRA1, RSL24D1, RPS14, SPRY1, FBXO32, DCXR, VPS13C, RPS27A, PDXK, CWF19L2, NUDT3, GAL, RPS28, XRRA1, GHR, MLH3, ZNF787, FOXG1, TCEAL4, PDE1A, WBP1L, CHD9, TMTC1, RPS25, TMEM204, HEXD, TST, SLC25A3, RETREG1, GXYLT2, SLC6A1, JUND, OARD1, CNBP, F3, EYA1, TMEM91, MTPN, SESN1, RPL11, SELENOM, ADI1, BST2, CD46, TRIM28, ANAPC16, ST13, RPL7A, LMO2, PRXL2A, SH3BP5, PIK3R1, SF1, DUSP23, KRTCAP2, FARP1, PRR13, AZI2, KCTD6, MGST1, FKBP5, UFD1, ZFPM1, ITM2B, RPL37, MTSS1, NR2F2, C12orf57, ECHDC3, CTSF, PRDX6, S100A6, MT-ND2, CAMLG, TMEM54, FAM89B, LMO4, ABCA1, CCDC3, ADHFE1, CHURC1, SLC66A2, MAF1, HEBP1, NSA2, PTPN1, EMB, LAMB1, ZC3H6, SYTL4, WDR11, SDK1, FOXO3, LDLRAP1, DTWD1, CALCOCO2, GALNT15, SARAF, MGAT4B, SAT2, EPHX2, IGFBP5, RPS13, SLC1A5, ITGB5, KRT10, CFD, MTCH1, CEP112, RPS29, FOXJ3, PINK1, RPS4X, FOXC1, RPL3, UBE2M, ADCY2, PTMS, HEBP2, UPF1, C19orf33, VPS36, RPL37A, LAMTOR1, GABARAP, RPL34, TM9SF3, MET, CSDE1, GALNT1, UGP2, RPS24, PRPF8, AR, ACBD6, KLF13, CENPB, GOLGA8B, ANKRD49, HSBP1L1, STOX1, RASSF8, SLPI, SPIDR, NNMT, MAP2K2, CREBZF, SRGAP3, PPP4R3B, TMEM38A, AKR1A1, SHPRH, TARS3, ZHX3, CHPT1, TMEM141, FTL, TP53INP1, YPEL3, OTULIN, GOLGA8A, SMDT1, MT-ND4, ENPP1, CSNK2A2, SUN2, EEF1B2, SLC25A28, EIF3G, AKR1C3, SAA1, N4BP2L2, VPS51, POR, BEX2, AQP3, ARHGAP10, HSD17B2, RPL13, QKI, MXRA7, PLXNB1, EBPL, MT-ATP6, ACADL, PTPRA, CIRBP, GNG7, MACF1, MT-CO2, C16orf89, TMEM243, CMTM8, UBL3, RPL36AL, TMEM59, UPF2, CRYAB, TSC22D3, EIF3E, CPAMD8, CTBP2, TCEAL2, MYBPC1, SELENOP, RIC3, CTSV, SOD3, ADARB1, DPYS, FHOD3, AKAP9, ERRFI1, LETMD1, BRD1, RPL30, KANK1, CIB1, NPTX1, MACROD2, ECI1, MACROD1, TAF15, SPAG9, RANBP2, MT1X, PDCD4, ALKBH7, TCEAL3, FOXO1, RPL18, RASSF9, KLF9, ALDH1L1, NMRK1, MED10, NUMA1, PPP6R2, C3, SLC9A9, TLE5, OSBPL1A, SLC16A11, LY6K, UBE2B, CALCOCO1, CHCHD10, PFDN5, CDKN1C, ZNF524, ORMDL1, RPL22, AFAP1L1, MT2A, SERPING1, RPS3, LAMTOR4, SH3GLB2, RPL8, HIF3A, SMARCD2, RPL29, TOMM7, CSTA, HBP1, ABHD17A, TMEM237, CREBRF, PAXBP1, ARRDC2, NME3, KIAA1217, MT-CO3, RBIS, ANKS1B, MT-CO1, CIRSR, IL1R1, RASSF6, FAM107A, PURA, GSTO1, EEF1A1, MYO1D, FLRT3, EIF4B, FIBIN, RPL19, RPL6, PERP, CMYA5, RPL14, LAMA3, CLU, DENND6A, PLXNA2, NDRG1, CDV3, RPL28, NPR3, URI1, YBX3, NOP53, SEC62, UBAC1, RPS27L, RPS27, C6orf141, MBD4, ATP8B4, FANCE, UBALD2, NR2F6, BRI3, FAM162A, FXR1, CPE, ZNF358, SCNN1A, IQGAP1, FAU, MXI1, GLRX5, SMIM7, NRP1, LMO3, FRA10AC1, MT-ND3, NT5C, PHC2, ITGA10, SSBP4, SPSB3, MPHOSPH8, MTLN, H4C3, BAG1, DIRAS3, MT-ND4L, SYF2, GSTM3, RPS9, BOD1L1, TOMM20, TMEM259, R3HDM2, GALNT17, NFIX, DDIT4, PIK3IP1, RPS19BP1, MT-CYB, H2AC20, ITGB1, UQCRB, ARL14EP, RPL21, AAK1, BEND5, PHF3, NFIL3, RPS3A, LRP1B, TMEM238, PRRG4, EIF5, H1-0, IGFBP2, KLF15, ING2, NDRG2, OSBPL6, SMIM19, FLNB, TPT1, IL6ST, NUPR1, NFKBIL1, TXNIP, CD81, OXR1, FIS1, CORO6, VEGFB, RNPC3, UBXN1, RPS7, CCND3, COPS2, NACA, COPZ2, TAF10, AKR1C2, ANP32B, OCIAD1, NKTR, RPS21, KRT6A, GCC2, NFIC, PHB2, TMX4, DCN, MBD2, TMT1A, KRTCAP3, HACD4, H4C5, MT-ND1, RPL24, MEIS2, KLK11, RPLP1, ERICH1, USP34, ZFTRAF1, LRPAP1, ENC1, NRG2, CBR1, TSPYL2, RPL5, MAOA, RPS12, SURF1, ZNF708, SLC2A4RG, TUT4, MT-ATP8, GLUL, RPL36, ANG, RAB34, BTBD6, SULF2, TMEM109, ISCU, PCMTD1, CYP3A5, PIGH, ANKRD18A, ADH5, POLR3GL, ERP29, PBX3, SERPINF1, ATP10D, CALM1, TKT, RPS26, USP7

Column: 41467_2021_21346_MOESM8_ESM.xlsx-mTEC_lo-Supplementary_Data_4_Marker_genes_for_medullary_epithelial_clusters
Caption: closely resemble Schwann cells (SOX10, MPZ, MBP, S100A1) (Fig. 6a, b and Supplementary Data **4**)  Supplementary Data 4
Genes (99): CCL19, BST2, RPL19, SELENOP, SCARA3, HSP90AB1, KRT19, PPP1R15A, MT1X, PIK3R1, CLU, BCAM, KRT17, CCDC3, HES1, GSTO1, RPS3A, ALDH2, PDLIM1, LIMA1, ARID5B, EIF1, GADD45B, CXCL14, KRT14, SAT1, RPL11, TIMP1, HSPA1A, ASCL1, DDIT4, PLTP, NPM1, CTSV, DCN, SAA1, NFKBIA, SYNPO2, TPT1, RAB34, HCAR2, JUNB, CYP1B1, LMO3, TXNIP, IFITM3, LAMB3, SERPINF1, SPIDR, C1R, JUN, SOD2, SOCS3, SH3BP5, NUPR1, PNRC1, IL6ST, ITM2B, RPS10, RPL13, RPL28, ANGPT2, FTL, RACK1, IRF1, BEND5, CPE, RPS24, GMDS, EGFR, RPS27A, CEBPD, APOE, DNAJB1, IGFBP5, KRT15, KRT5, RPLP1, C1S, FLRT3, SELENOM, DEK, TSC22D1, FOS, DST, RPL34, RPL30, LAYN, FOXC1, CH25H, PTGDS, FN1, TGFBI, ZFP36L2, RPS9, CALD1, EGR1, CCL2, RPS14

Column: 41467_2021_21346_MOESM8_ESM.xlsx-mTEC_hi-Unnamed_0
Caption: closely resemble Schwann cells (SOX10, MPZ, MBP, S100A1) (Fig. 6a, b and Supplementary Data **4**)  Supplementary Data 4
Genes (100): NPB, ATP5F1E, EPHX2, CRIP1, CLEC7A, SNCG, PARM1, IL40, AIRE, DBI, CD70, RPS27A, SYT1, ATP5MC1, RHOV, ATOX1, DEFB4A, LSP1, HINT1, SRGN, STARD10, TMC8, HLA-DPA1, ADIRF, CCL27, INPP1, SNX8, CLDN4, ATP5MK, RAB29, TYMP, CLDN7, B2M, CALML5, RAB11FIP1, S100A6, CD74, RELB, NCF1, FXYD2, CCDC28B, SH3BGRL3, RPS28, CCL25, CTSS, RAMP1, JCHAIN, CSTA, FXYD3, TSPO, BLVRA, CALML3, NTHL1, CAPG, RPS19, TC2N, SLC15A3, IL32, ARF3, TNFRSF9, DLX5, LTF, HLA-DRA, TMSB10, CEP135, COX17, FYB1, GPX4, MT3, SPOCK2, LAPTM5, MYBPC1, FCER2, PLEK, PKM, CTSZ, FABP6, HLA-DRB1, CYBA, IL4I1, ABCA3, NINJ1, FEZF2, S100A14, CLDN3, SPIB, TMSB4X, S100A11, HLA-DQA1, RHOF, DSC2, HLA-DQB1, HLA-DPB1, CCND2, TAGLN2, PLAC8, IL2RG, CFP, MARCO, CSTB

Column: 41467_2021_21346_MOESM8_ESM.xlsx-Keratinocyte-like-Unnamed_0
Caption: closely resemble Schwann cells (SOX10, MPZ, MBP, S100A1) (Fig. 6a, b and Supplementary Data **4**)  Supplementary Data 4
Genes (99): SERPINB3, S100P, S100A16, SDC4, HSPB1, CYP4B1, S100A9, TMEM40, ELF3, S100A14, HOPX, SDC1, CNFN, TACSTD2, SMAGP, LYPD3, CLIC3, MUC16, PLAC8, LYPD2, ANXA1, MAB21L4, SCEL, LGALS3, PDZK1IP1, A2ML1, LY6G6C, DEFB1, SERPINB4, DBI, GLTP, PLA2G2F, CST6, GDPD3, SBSN, SPINK5, PERP, NECTIN4, KRTDAP, S100A11, H1-2, C19orf33, KRT6A, JUP, KRT1, KRT10, CTSD, AQP3, CXCL17, RAB25, LYNX1, SERPINB7, EPHX3, IVL, CYSRT1, ASPG, KRT16, SNCG, GRHL1, SF3B3, PYDC1, CLDN4, PI3, KRT7, S100A8, LCN2, MUC15, SPRR1B, MYH14, FAM3D, PYCARD, PPDPF, LY6D, RAB11FIP1, IL1RN, ADIRF, CSTB, VAMP8, PSORS1C2, FXYD3, RHOV, MALL, BICDL2, ALDH3B2, ITPRID2, SMIM22, CSTA, SERPINB13, NDRG2, KRT23, CALML5, MAL2, SFN, CD24, CD9, DMKN, NCCRP1, SLPI, GSN

Column: 41467_2021_21346_MOESM8_ESM.xlsx-Tuft-Ionocyte-Unnamed_0
Caption: closely resemble Schwann cells (SOX10, MPZ, MBP, S100A1) (Fig. 6a, b and Supplementary Data **4**)  Supplementary Data 4
Genes (99): MISP, DMRT2, MARCKSL1, SLC25A25, MSI2, KLK12, GSE1, PRDX2, NNAT, SLC25A6, USHBP1, RASSF6, CLDN4, DHRS7, ITPR2, ZACN, H3-3A, TCF4, IFI6, ETV1, MCTP2, CD24, SEC11C, SEZ6L2, SIX1, DDX11, CRIP2, MUC6, TACC2, CLDN3, MIF, NLRP1, TOX3, SOX4, COTL1, BEX1, ASCL1, TRPM2, SINHCAF, ESPL1, RNF186, DAPL1, HES6, CPXM2, KLK11, ESPN, RPAIN, EPCAM, KLHL23, PROX1, PRKAR1A, ATP6V1G1, CLDN9, RBMX, GFRA4, CDKN1C, TMEM61, DYNC2I1, RBP1, MDK, CMIP, BAZ2B, MB, NWD1, CAMK2B, FBXO32, RGS17, PTMA, KCNH2, GREP1, SCG5, PSMB10, CKB, KIF19, GHRH, SCG3, STMN1, CAMK2N1, SLCO3A1, FOXI1, NOL4, TPPP3, SNAP25, PCSK1N, TUBA1A, CYBA, NTHL1, CADM1, TESC, NAV1, TUBB2B, PLIN5, NKAIN4, CDH2, NEURL1, ACTG1, FXYD6, CCDC88C, SPON2

Column: 41467_2021_21346_MOESM8_ESM.xlsx-Neuroendocrine-Unnamed_0
Caption: closely resemble Schwann cells (SOX10, MPZ, MBP, S100A1) (Fig. 6a, b and Supplementary Data **4**)  Supplementary Data 4
Genes (97): DUSP26, GKAP1, BASP1, KLHL35, PEG10, PPP1R17, MLLT11, ELOB, PTMA, TAGLN3, CHGB, CALM2, CENPV, TSPAN13, TMPRSS6, NEUROD1, CIB2, SHOX2, ARHGAP36, HIGD1B, JPT1, NEUROG1, PTX3, RAB26, DPYSL2, SSTR2, PEBP1, TMSB10, SOX4, POU4F1, TUBB2B, FABP3, NRXN1, SEZ6L2, SH3BGRL3, STMN1, RTN1, FXYD6, CALM1, PRXL2A, UQCRQ, SPOCK1, BAMBI, TCF4, SERINC2, MARCKSL1, SRP14, DYNC1I2, CELF4, ELAVL4, PAPSS1, COX7A2, BEX3, PRDX2, KIF19, GNG8, UCHL1, STX1A, CFAP298, SIX1, SNRPB2, NLRP1, HES6, NHLH1, MAP1B, MYO6, NPDC1, SCG3, SAXO6, SKP1, NREP, PCBP4, TCEAL7, TCEAL9, RBFA, PCSK1N, MEX3A, JPH4, BEX1, NICOL1, METRN, KIF1A, SCG5, ALDOC, GAP43, CDH2, APLP1, KRT81, CD24, GNG3, TUBA1A, NFIA, STMN2, PEX5L, CHD7, H3-3A, SOX11

Column: 41467_2021_21346_MOESM8_ESM.xlsx-Ciliated-Unnamed_0
Caption: closely resemble Schwann cells (SOX10, MPZ, MBP, S100A1) (Fig. 6a, b and Supplementary Data **4**)  Supplementary Data 4
Genes (95): TRIOBP, ST3GAL5, RASD2, TJAP1, DRC3, PDZD7, COX7A2, CLEC18A, BEX1, PLIN5, SKP1, MYO6, TMPRSS3, CETN2, CFAP276, DLK2, PRXL2A, BEX3, RPS5, BEX2, MAPK12, CHRNA1, ABCA5, GNG8, MT-CO1, SCG3, USH2A, SPOCK1, LHX3, CFAP77, RSPH1, S100A1, KIF19, CRIP3, RPL3, IGFBP2, CFAP126, CCER2, ATOH1, ATP1B1, CLEC18B, C14orf132, GRXCR1, UQCRQ, PAPSS1, SOX2, AP3M2, SAXO6, LRRC53, KIF1A, CFAP144, METRN, TUBB4B, ELMOD1, NSMCE1, BDNF, TAGLN3, PCBD1, S100A13, PGM2L1, ECRG4, CIB2, NHLH1, OCIAD2, CABP2, PCP4, HES6, MYO15A, BARHL1, PAX2, TMEM205, STRC, CYLD, SMIM18, MLF1, KCNH6, CALM2, MB, LYSMD2, SRGAP1, TUBA1A, SYNE4, PIERCE1, RAB3B, DDHD1, CFAP298, KIF9, TMEM183A, HSBP1, ESPN, STARD10, LRRIQ1, PKIB, IRX2, CD164L2

Column: 41467_2021_21346_MOESM8_ESM.xlsx-Myoid-Unnamed_0
Caption: closely resemble Schwann cells (SOX10, MPZ, MBP, S100A1) (Fig. 6a, b and Supplementary Data **4**)  Supplementary Data 4
Genes (97): TNNT1, UNC45B, POLA2, IGF2, EMC10, COX7A1, MRLN, ARPP21, SMYD1, DMPK, DCT, RPL4, PDE4DIP, MYOD1, TNNC1, PDLIM3, MYL4, ANK1, SRPK3, TRDN, CHRND, MEGF10, JPT1, MYBPH, ENO3, RPLP2, SGCA, BLCAP, RASSF4, LDB3, FST, FITM1, CACNA2D1, NEB, NNAT, TPM1, TNNT2, SMPX, BIN1, RBFOX2, TNNT3, YBX1, ACTN2, MYL1, HSPB3, KLHL41, ACTA1, MYH3, RPL35, SHD, CAP2, ERBB3, TNNI2, PPP1R14B, RBP1, RPS2, ACTC1, MB, CKM, COX6A2, RPL37A, COL19A1, TTN, ARFGEF3, APOBEC2, LRRN1, STAC3, MYL11, HSPB1, TNNI1, MYL5, TPM2, NEXN, RPS21, PDLIM7, WRNIP1, TEX14, MYOG, SLN, FILIP1, RPS17, RBM24, COBL, TNNC2, DES, SELENOW, SEPTIN4, GAPDH, NES, PITX2, CKB, MEF2C, NPNT, SCT, SOD3, RPL36A, TRIM55

Column: 41467_2021_21346_MOESM8_ESM.xlsx-Myelin-Unnamed_0
Caption: closely resemble Schwann cells (SOX10, MPZ, MBP, S100A1) (Fig. 6a, b and Supplementary Data **4**)  Supplementary Data 4
Genes (98): USP53, GJC3, SEMA3B, VIM, SMTN, SECISBP2L, CDH19, MEGF9, CRYAB, COL5A3, PLAAT3, AZGP1, MATN2, POU3F1, RELN, ERBB3, SOX10, SAMHD1, COL3A1, CLIC4, RGCC, MT1M, COL14A1, SPARC, QKI, PMP2, LAMB1, ST6GALNAC2, FXYD1, PLP1, S100A10, MYL9, GFRA3, ARPC1B, CADM4, S100B, CMTM5, ABCA8, PRX, TMEM176B, HSPG2, PMP22, NKAIN3, HSPA12A, UGT8, MAL, GNG2, METRN, SFRP5, CUEDC2, MT3, S100A6, GLDN, GAS7, SHC4, LGI4, COL4A1, PLLP, CLDN19, PLEKHA4, ZEB2, TIMP3, MPZ, CD9, MBP, TNFAIP6, CAVIN3, TUBA1A, KCTD12, TTYH1, PEBP1, CALM2, MAG, NCAM1, TSC22D4, EPB41L2, MT1E, LMTK1, MT2A, SCN7A, COL4A2, MIA, CNP, GPM6B, LGALS1, GAS2L3, EMP2, CTNNAL1, APOA1, BCAS1, ATP1A2, TSPAN15, NRXN1, CHL1, AP1S2, FTH1, ANXA2, MLIP

Column: 41467_2021_21346_MOESM9_ESM.xlsx-Thymic_Ionocyte-Supplementary_Data_5_Genes_differentially_expressed_in_tuft_cells_vs_ionocytes
Caption: equivalent in the Park et al. dataset (mTEC I-IV, TEC(neuro), and TEC(myo)) (Supplementary Fig. **5**)  Supplementary Data 5
Genes (473): RUFY3, GMPR, ZCCHC8, PLCB4, SERPINE1, CRYBG3, C9orf78, BAG2, DHRS3, LUZP1, KIF21A, MIEF1, KRT7, ZFP36L2, CD2AP, FOXI2, CA12, TGFBR2, H1-0, UBA3, ATP6V1B1, PPARGC1A, CLMB, ALDH3A2, PRXL2C, PRR15, DYNC1LI1, SEMA3C, PNMA6A, SLC30A3, SYT17, ZNF44, BCL2, CFTR, SCP2, FBXO32, S100A10, BAALC, NDRG2, MAP4, PNPLA8, MT1X, FAM135A, PCNX4, PPP1R10, YWHAH, GADD45G, RGCC, SLC16A10, C12orf75, GADD45B, TMEM233, CHST15, TMEM171, ATP6AP2, USHBP1, FKBP5, ITPR2, PHACTR3, POLR2J3, RAMP2, LIFR, NRIP3, ZNF592, LTBP2, CLCNKA, MALL, GZF1, TRIM47, AKR1B1, LGALS1, HES6, SLC43A2, NCALD, SPCS3, RPRM, FMO5, CDH5, PDE1C, ARHGAP18, GOT1, SNX16, KLF6, TIMP2, CXCR4, RARRES2, AMN, TP53I11, ISYNA1, LMO7, CAV2, IL6ST, DHRS7, SLC3A2, SAP18, THADA, SH3BP1, RSPO3, DGKI, SACM1L, REEP3, GNAS, PAFAH1B2, ID1, MRPL46, BKGD, PDE9A, MYOF, UACA, TACC1, TNFRSF12A, TTC39B, TXNIP, NCAM1, HMBOX1, FAM114A1, ZFYVE21, TST, CPXM2, CSGALNACT1, WWP1, CLCNKB, SCD5, LONP1, SMIM19, FNDC3B, ID4, MPHOSPH8, RASGEF1B, ETS2, SLCO3A1, GALNT17, HES1, WASHC1, KANK2, CKB, SMS, BLNK, CLYBL, EIF2AK1, NICOL1, IER3, COX5B, MCL1, BRD4, RETREG1, IRF7, NUPR1, KLF10, RNF168, CDKL2, SMIM24, KCNMA1, OS9, THRB, FLRT3, FRMD4B, GAS6, SGPL1, LRIG1, ANKRD9, BACE2, TFPI, LAMB1, SPSB3, H3-3B, C9orf152, MT-CYB, RACGAP1, APLP2, ATP7A, RGMA, TSC22D2, DSP, TRMT11, TNFSF12, PSEN2, SNCAIP, IFNGR1, KIT, H4C3, JAM3, THBS1, IL6R, CD9, HAUS3, DNAJC3, KLHL23, PRKAG2, SFTPB, NFIA, SCNN1A, SORBS2, SPPL2A, NGFR, ATP6V0D2, PTTG1IP, PLIN5, BSND, PCP4, PTPRE, CACNA2D3, MUC16, CLEC2B, CLDN23, CHST3, NTN1, EZR, CPT1A, QPCT, CYCS, EPCAM, IQGAP2, BEND5, TSHZ2, EPB41L3, SLFN5, TUBB4B, TMEM9B, PDLIM3, KIF19, GAREM1, STAC2, THEMIS2, IGSF1, TCEAL1, LRGUK, ESRRG, ENTPD2, CRTAP, LGALS3, SGMS2, DHFR, AIMP2, SHISA2, SCLT1, CBR1, CAST, ATL1, RNH1, PRXL2A, GAS2L1, TMEM127, AKAP7, SFN, NFE2L2, RRAGD, PHLDA1, ZBTB16, CHD7, LSM6, ELP3, PKP2, MFSD6L, FOXI1, CRIP2, NET1, SNAI2, GPSM2, ID2, TRIB1, AQP3, AHNAK2, AOPEP, FAM3B, TBC1D4, C11orf16, ACVR1, CLDN1, BBIP1, EFNA1, COL15A1, RHEB, POSTN, PHLDB2, HEG1, ATP6V1A, ERLN, ARSJ, CGA, ACVR2A, TRMT2B, SPSB1, WDFY3, CD24, SNX7, GABARAPL1, CIB1, PTK2, PRKAA1, RPA2, CKLF, ARL4A, ZNF827, METRNL, RAB42, PAK5, PLXNA2, C1QTNF4, HNRNPA2B1, IRF9, MAB21L3, HSPB1, CSPP1, IQGAP1, ARRDC2, TMEM61, RAP2B, ASCL3, IGF1, MAOA, BAMBI, SLC35F3, HMGB3, GEM, CENPC, SDF4, SCIN, BPIFA2, STARD7, DST, GYG1, KRT33B, MOB3B, FXYD2, NARF, SC5D, FAM13C, ARID3A, TPD52, NR3C2, CTTNBP2, PPP1R12B, MGLL, ACTR3C, FAM24B, SLC16A3, RRAS2, SEPTIN10, SNCA, F2R, TMCO4, CHCHD10, TJP1, MUC20, TACSTD2, TMEM53, DMPK, CMTM8, IGFBP5, PRAG1, TFCP2L1, ID3, OXCT1, PIK3R1, PTPN13, ITPRID2, MAGI1, PXK, STXBP6, BAG3, PACRG, ETV1, SEC11C, EXOC4, PI3, ST3GAL5, RIMKLB, SARDH, ZNF703, ATP6V0A4, CCNI, STAM2, STAP1, PLEKHF2, IL1R1, CTSL, THOC3, FILIP1, COLGALT2, NFU1, SCNN1B, S100A6, FRK, DMRT2, KRTAP5-8, JADE1, SH3BP4, FAM3C, SETBP1, TENT5B, SOX7, SYNE2, FOLR1, RNF121, GBP2, TMEM201, ITIH5, SERTAD1, MGST1, PMFBP1, IMPA2, MITD1, CHCHD3, GPR157, RASD1, UBL3, CMTR2, SOD2, DSTN, TPST2, CD59, RINL, GABRB2, FKBP15, EMC3, KITLG, PDE11A, EPS8, CLNK, HCAR2, TMEM51, PXYLP1, ENOX2, TRPM2, PLAAT4, LDHA, WLS, SNTB1, ENTPD5, CCDC8, CENPW, RRAGC, GOLM1, GPM6B, KLHL2, NTAN1, ST14, SH2D4A, KDM3A, FOXP1, S100A2, MIS12, ATP6V1G3, LBH, TAGAP, CCN1, TNFAIP3, ZNF426, NCOA7, PTDSS2, DDX4, TWF1, CDCA7, CYBA, PLEKHH3, KIF13B, R3HDM2, TCF7L1, SCUBE3, HERPUD1, TBP, SMOC1, MAFA, ATP6V1C2, MYO6, SUN1, FAM131C, SLC25A5, NEDD4L, MT-ATP6, PFKP, REST

Column: 41467_2021_21346_MOESM9_ESM.xlsx-Thymic_Tuft-Unnamed_0; 41467_2021_21346_MOESM9_ESM.xlsx-Thymic_tuft_vs_pulmonary_tuft-Thymic
Caption: equivalent in the Park et al. dataset (mTEC I-IV, TEC(neuro), and TEC(myo)) (Supplementary Fig. **5**)  Supplementary Data 5
Genes (482): IFI6, IGSF21, IL17RB, SLITRK6, VAV1, PKIA, PLSCR1, RPL13, ANKRD22, RPAIN, ARNT2, PAFAH1B3, CREB3L1, LACTB2, PAM, MOCS1, ADH6, TXNL4A, POLR2L, TMEM14A, CYB561D1, COPZ1, RPL27, SERBP1, CLNS1A, RASSF6, NDUFC1, SSR4, NAB1, COL25A1, PDE2A, OXLD1, TERF2IP, TUBA1A, CHST2, CDS1, ANO9, SCAMP5, ZNF428, PLEKHB1, SLC18A3, TMEM238L, COL5A2, CHN2, RPS29, ADH1B, CSNK1E, MACO1, NEK6, CDC50A, ANLN, FAM43B, COX16, GLMP, RPL39, HMGN3, SMTN, MORC3, NLK, CSE1L, TIMM8B, ERBB3, RPL15, APEX1, TAS1R3, EIF3M, BECN1, AKAP17A, IRAG2, BASP1, ESPL1, ASMTL, MCUB, NMNAT3, CAPG, HMGA1, MZT2B, PRH2, RPS7, ITGA3, RIC8B, CCL25, HLA-DRB5, TALDO1, SLC68A1, TAS2R4, H3-3A, RPL35A, JAG2, RPL5, PLA2G4D, P3H3, NMU, RBM15B, RICTOR, RPS12, PCBD2, KRT18, CST3, RPS17, MYO5B, MRPL4, RPL6, RDH5, EFR3B, C2CD2L, COX7A2, TMEM222, LYPD6B, BCL11A, EID1, CAPNS1, CXADR, PRR4, PEX13, SF3B5, SUGT1, CALHM3, EIF5A, UQCC1, TRAPPC6A, OGDHL, RPS3, ADA2, AIG1, TXNDC9, IMP4, USP18, YWHAB, ATP5MK, SH3BGRL, ANO10, REC8, CAP1, RPL23A, KCNQ4, ARPC5L, ST18, IFT27, STUB1, TMEM37, CAPZA1, CETN2, PLPP2, RPL36A, RPL38, TC2N, POU2AF2, MED10, SEC24B, B9D1, CSRP2, RPL18A, MAP7, ARPC5, IFI44, C1orf122, AKR1A1, SH2D6, CRIP1, TNFAIP2, ATP5MC2, C19orf53, RPS26, GNG13, RPS8, BLOC1S6, RPL14, KRCC1, YBX3, CCDC28B, RAN, GPX3, RPS14, EFNB2, DNPH1, ALOX5, OCIAD2, PSME2, AVIL, SH3BGRL3, TBCB, RGS13, MRPS33, RPLP1, LCMT1, ALDH4A1, CYP4F3, DAP, LONRF1, NAV2, VEGFD, SPTSSB, GHRHR, SRFBP1, COX14, CCDC106, HMCES, PDCD4, PRSS8, RPS25, LPIN1, SRI, DYNLL1, TMEM108, DYNLT1, FUT2, PANK3, GNB3, ARL3, ELP6, RPS15, CARM1, GUCA1A, MORF4L1, CLSTN2, RPL7A, PLEKHG5, RPL23, C20orf204, ENSA, RPS16, RNF24, HSP90B1, RPL37, SPIB, FGF12, PLOD2, CTNND1, HLA-DRA, RPL4, CCND1, ELOB, NHP2, PAIP2B, KRT8, EHF, PEAK1, EPB41L1, CD14, MOCOS, CRMP1, AKAP12, CXXC5, BEX2, FAM217B, GFI1B, CASP6, NDUFB1, VBP1, TRPM5, PROM1, MANF, IFT172, ARHGAP4, CYRIA, COX17, VPS72, BTF3, RPL36, CNDP2, KCTD13, AK4, HINT1, RPL22L1, ZDHHC3, ITFG1, RPS19, CCSER1, BLOC1S1, DENR, TENT4B, OLA1, RPS2, TOMM7, ABTB3, ACAA1, ANO7, SMIM22, NACA, CALM2, SH2D7, COXFA4, FXYD6, SSBP1, HCK, ARHGEF38, DYNC2I1, RPL37A, CREG1, MPLKIP, TMEM258, PICK1, ATP5ME, GTF2I, RPL19, RPL32, AADACL2, RACK1, TMEM39A, HLA-DPB1, PIR, USP14, RPS6, RPL35, PDLIM1, COMMD1, MYO1D, ITPRID1, SMYD3, PROM2, IVNS1ABP, TRAK1, KCNB2, CCDC3, RPS19BP1, RPS18, C5AR1, PAK3, OVOL3, TCEA1, FAU, TKT, RPLP2, UCHL1, ZBTB11, PLCB2, PRH1, SYBU, IGBP1, TRIP6, C19orf38, ACSL4, TRPM4, STAP2, CORO2B, H2AC6, ASCL2, CIART, HSP90AB1, CALM3, GNAT3, RPSA, PHF20L1, HAP1, DAAM1, UBA52, BBLN, PTPN18, PEBP1, RBP1, SH3KBP1, CSK, H1-2, RNF183, PFN1, TMED3, POU2F3, AK1, FYB1, SRSF11, TENM4, GSTM2, FIBP, RPS21, SIL1, RPL29, LCN12, FBXO2, TAMALIN, SRD5A1, TSPAN13, NAP1L1, RPL41, ATP2A3, TAS2R30, CNOT2, EIF1AY, RELT, EPHA7, IRF2BP2, FAM174A, RPL10A, CNTNAP2, TAS2R10, EXOSC4, GIPC1, SNRPC, PCCB, ADH1C, CHST9, PPM1K, PBXIP1, CCDC167, RPS5, ST6GALNAC5, RSPH1, HSBP1L1, RBM38, EEF1B2, PRRX1, PPP1CA, ASRGL1, ELOVL5, RPS24, PSMD1, RPL3, KDM4A, BLM, STX16, PTRHD1, LRRC56, DELE1, TIMM17B, ZNF106, PTP4A2, RPL21, RPL8, SMIM10L1, KCNH2, PPP1R1B, S100A14, COXFA4L2, PSMC1, BIRC3, SH2D3A, AZGP1, BMX, DYRK4, BCAT1, PTGS1, ANXA4, RNF149, LNX1, PCOLCE2, LUC7L3, YWHAG, NCK2, RPL24, TNFAIP8, SUDS3, RPS4X, ALOX12B, INPP5B, RALGPS2, TMEM134, QPRT, GCNT2, GSTP1, PIK3R5, TMED4, MARCKSL1, RPL31, MMP24OS, RPL18, ANXA1, NFE2L1, TFF3, UCP2, FAM124A, PSTPIP2, TLE3, HEPACAM2, KSR2, MAN1A1, EEF2, DCN, PRDX4, RPL9, RPL28, RPS28, FURIN, GHRH, NOPCHAP1, SLC37A4, RPL34, METRN, ADH1A, EYA1, ESPN, MAP3K11, PYURF

Column: 41467_2021_21346_MOESM9_ESM.xlsx-Thymic_iono_vs_pulmonary_iono-Thymic
Caption: equivalent in the Park et al. dataset (mTEC I-IV, TEC(neuro), and TEC(myo)) (Supplementary Fig. **5**)  Supplementary Data 5
Genes (473): CLDN23, ENOX2, CDKL2, TMEM171, SH3BP4, KITLG, GEM, STAC2, KIT, CLYBL, CLEC2B, GMPR, RGMA, NFE2L2, PDLIM3, IQGAP2, PTDSS2, CPXM2, CHST15, BAMBI, TAGAP, ATL1, ACVR1, GBP2, CRIP2, C12orf75, IRF9, NTAN1, SOX7, TFPI, CHST3, HES1, BEND5, THOC3, MT-ATP6, RNF168, WLS, PRXL2C, CRTAP, BACE2, TRMT2B, GADD45G, BPIFA2, TCEAL1, ZNF592, ID2, MGST1, PTK2, ERLN, SLFN5, SFTPB, SCD5, PTPN13, PLAAT4, DGKI, NR3C2, CD9, FKBP15, ITIH5, CACNA2D3, SNCAIP, OXCT1, REST, SLC16A3, SEC11C, REEP3, RRAS2, MOB3B, TP53I11, MUC20, CD2AP, RUFY3, SCNN1B, JADE1, COX5B, CFTR, ACTR3C, RPRM, PRKAG2, ENTPD2, KIF13B, C11orf16, RRAGC, NET1, DNAJC3, SMIM19, APLP2, SMS, ANKRD9, ATP7A, DSP, CD24, EPS8, KCNMA1, CAST, GALNT17, CLCNKB, ZNF827, KLF6, GYG1, PXYLP1, PDE9A, ATP6AP2, FOXP1, SGPL1, LSM6, GOT1, FKBP5, CSPP1, RRAGD, SPSB3, H1-0, GOLM1, PHLDA1, AOPEP, RAB42, FAM131C, MITD1, ZNF44, SOD2, GAS2L1, UBL3, NICOL1, IGFBP5, ITPRID2, BLNK, TENT5B, STAM2, SGMS2, ELP3, MIS12, RARRES2, UBA3, FMO5, ASCL3, LIFR, RINL, OS9, TPD52, RACGAP1, HCAR2, FLRT3, TBC1D4, ARRDC2, PFKP, BRD4, LGALS1, PTTG1IP, EPB41L3, DHFR, NDRG2, TNFAIP3, ID3, GABARAPL1, CA12, IRF7, LDHA, SYT17, SLC43A2, PDE11A, ZNF703, EZR, PTPRE, S100A2, CIB1, ARID3A, ATP6V1G3, ESRRG, FAM3C, WWP1, CKLF, TACSTD2, SORBS2, FAM3B, MAOA, TMEM127, CBR1, SLCO3A1, RHEB, IQGAP1, TBP, ARL4A, CHCHD10, CMTM8, GPR157, MFSD6L, FAM13C, CCNI, TRMT11, KRT7, PAK5, ATP6V1B1, PDE1C, FXYD2, TMCO4, ZFP36L2, TACC1, ATP6V1C2, TFCP2L1, SACM1L, BBIP1, SCLT1, RETREG1, HAUS3, RSPO3, CHD7, PKP2, NEDD4L, LGALS3, PNMA6A, NARF, HES6, SLC3A2, EFNA1, CDCA7, FRK, EIF2AK1, THBS1, FILIP1, RNH1, TCF7L1, SLC35F3, KLHL23, WDFY3, RIMKLB, FOLR1, SEPTIN8, PRAG1, SLC16A10, KLF10, SETBP1, CTTNBP2, NFIA, S100A6, GAS6, ST14, CD59, AHNAK2, KRTAP5-8, ZNF426, WASHC1, SPCS3, CHCHD3, ZBTB16, PRKAA1, RNF121, AQP3, SHISA2, TMEM9B, CLCNKA, GPSM2, IL1R1, USHBP1, NCOA7, GABRB2, KANK2, PLIN5, CMTR2, PRXL2A, NRIP3, METRNL, SPSB1, PHLDB2, SYNE2, THRB, MT1X, AIMP2, IFNGR1, DST, TRIB1, KLHL2, TMEM53, GAREM1, SH2D4A, SARDH, BKGD, SNTB1, LUZP1, AKR1B1, FBXO32, SNCA, BCL2, GZF1, AMN, NGFR, DDX4, TSHZ2, SLC30A3, CKB, COL15A1, GNAS, TST, NCAM1, S100A10, KIF19, SEMA3C, RASGEF1B, SUN1, CXCR4, BAALC, CPT1A, SMOC1, MPHOSPH8, TMEM51, RGCC, YWHAH, C9orf78, SDF4, DYNC1LI1, PCP4, SERTAD1, F2R, EMC3, MYO6, MGLL, CENPW, TWF1, DSTN, ARSJ, RASD1, PSEN2, KRT33B, ZCCHC8, DMPK, SC5D, TGFBR2, BAG2, PLXNA2, ENTPD5, LMO7, HERPUD1, SCIN, SFN, MUC16, IMPA2, ATP6V0D2, ALDH3A2, TXNIP, DMRT2, THADA, SLC25A5, ID1, IGF1, PPP1R10, SAP18, IER3, TJP1, TMEM201, PAFAH1B2, PMFBP1, MAP4, POLR2J3, CCDC8, C9orf152, HNRNPA2B1, R3HDM2, CTSL, ATP6V0A4, PI3, GADD45B, ZFYVE21, HMBOX1, HMGB3, SNX7, CRYBG3, LONP1, STAP1, SCP2, CLDN1, PNPLA8, LBH, TMEM61, ITPR2, CLNK, MRPL46, UACA, PACRG, LRGUK, ID4, THEMIS2, SERPINE1, FAM24B, H4C3, FAM114A1, ATP6V1A, PCNX4, AKAP7, SNX16, PRR15, PXK, PHACTR3, CCN1, CAV2, TIMP2, PPP1R12B, MIEF1, KIF21A, HSPB1, RAP2B, PLEKHH3, EXOC4, EPCAM, TNFRSF12A, TTC39B, QPCT, STARD7, FNDC3B, SNAI2, TRIM47, NUPR1, FAM135A, FOXI1, CSGALNACT1, SCUBE3, TMEM233, MAB21L3, CDH5, CYBA, STXBP6, BAG3, IL6ST, POSTN, TNFSF12, SPPL2A, NTN1, CGA, PLEKHF2, NFU1, MYOF, LAMB1, CLMB, MAGI1, TSC22D2, RPA2, PIK3R1, ST3GAL5, BSND, DHRS7, SH3BP1, ARHGAP18, PPARGC1A, RAMP2, CYCS, HEG1, FRMD4B, GPM6B, FOXI2, KDM3A, JAM3, MT-CYB, ISYNA1, SMIM24, NCALD, PLCB4, COLGALT2, LTBP2, MAFA, MCL1, DHRS3, TUBB4B, MALL, TPST2, H3-3B, IL6R, LRIG1, ETS2, SCNN1A, C1QTNF4, TRPM2, IGSF1, CENPC, ETV1, ACVR2A
